Gene lists read by software from the paper's tables and supplementary files (Rummagene). Names were converted to human gene symbols, whatever the organism studied; row order is not kept.

Genes (5): DBP, DBT, DCX, DMPK, DOLK
Column: vetsci-11-00186.nxml-Table_2-Group; vetsci-11-00186.nxml-Table_4-Group; vetsci-11-00186.nxml-Table_6-Group

Paper: PMC11126131
